Paper: PMC10853707
Gene lists read by software from the paper's tables and supplementary files (Rummagene). Names were converted to human gene symbols, whatever the organism studied; row order is not kept.

Column: ADVS-11-2305913-s001.pdf-0-Gene
Genes (5): GAPDH NKX2-1 PAX8 TPO TSHR
